Paper: PMC7923532 (part 1 of 2)
Source: Rummagene, which extracts columns of genes from supplementary tables. Genes are given as human symbols even where the study used another organism, and not in the table's order.

Column: 12864_2021_7435_MOESM4_ESM.xlsx-TC3_and_TC1-Table_S3_Differential_expressed_genes_induced_by_blinatumomab_in_ex_vivo_model
Caption: and Resting-Tregs. The differentially expressed genes (DEGs) were identified and listed in Additional file **4**  Additional file 4: Table S3. Differentially expressed genes induced by blinatumomab in cell line model
Genes (134): MAP2K3, TRAF1, FCER1G, LYST, HSPA8, CCL4L2, TNFSF9, XCL1, DNPH1, TPI1, CCL3, TUBB, PHLDA1, GBP1, TNFRSF9, LAG3, TNFRSF4, CFLAR, ZEB2, NHP2, SEC11C, PIM3, LMNA, EGR2, LGALS1, HSPA5, NDFIP2, NFKBIA, HSP90AB1, REL, SRM, GADD45B, NFKBID, CCL8, FASLG, PDIA6, DDIT4, PRDM1, LYZ, ZBED2, APOBEC3C, FKBP1A, CD69, HSPE1, CD7, SLC27A2, BATF, CALR, LAIR2, MX1, CXCL10, IL2RA, EFHD2, PSME2, BIRC3, DNAJB11, LDHA, GZMB, TNFRSF18, BBLN, DDX21, IFI6, LTA, GZMH, CREM, DDX39A, CTSC, GAPDH, CRTAM, IFIT3, KLRD1, DUSP4, NME1, CD83, CCL3L1, SDF2L1, RGS16, PGAM1, TNFRSF1B, ID2, TNF, GNLY, IFNG, JUN, LAP3, TFRC, SLA, NFKB1, SH2D2A, PRF1, SRGN, NKG7, ZBTB32, TYMP, SLC7A5, HOPX, NR4A2, GBP2, TNFSF14, WARS1, APOBEC3G, RBPJ, PTMS, BHLHE40, ENO1, RBM8A, RELB, CD82, STAT1, CD70, TUBA1B, EIF5A, ACTB, CCND2, HAVCR2, ATP1B3, BCL2L1, RANBP1, FABP5, SOCS1, NUCLEOLIN, SLC1A5, MTHFD2, CCL2, PARK7, PKM, NAMPT, MAF, BZW1, CYCS, ACTG1, CCL4, RAN, XCL2

Column: 12864_2021_7435_MOESM4_ESM.xlsx-TC10_and_TC9-Blinatumomab-activated_CD4_T_cells_vs_untreated_CD4_TCM_cells
Genes (137): PTPN7, HAPLN3, HOPX, CD40LG, ID2, EIF5A, SPPL2A, IL4I1, GBP1, HCST, SRSF3, CYCS, CALR, CTSL, GBP5, POMP, POLR2L, RBM3, GZMK, IFI44L, IFI35, FURIN, SOCS1, IRF1, S100A11, TYMP, CCL5, CISH, ANXA2, NME1, PSMA2, CAPG, FCER1G, BST2, RBM8A, UBE2L6, PARP9, IL32, TAP1, GAPDH, ACTG1, OSM, IFI44, PKM, MX1, PSME2, ADAM19, NDFIP2, TPM4, CXCL10, TNFRSF4, CCL20, GZMB, IL2RB, CORO1A, CD69, DDIT4, PHLDA1, TXN, NFKBIA, CCL2, TNFSF13B, OASL, CD74, LAG3, TPM3, SEC61B, SAT1, ENO1, LTA, MVP, CCL8, CRELD2, TMSB10, PSMB8, TNFRSF18, APOBEC3C, HSPA5, LYZ, STIP1, FRMD4B, BZW1, IFIT3, RBPJ, ISG15, CXCR3, SH2D2A, IL2RA, GZMA, CTSH, PSMB3, PFN1, CLIC1, CTSW, WARS1, XAF1, DNAJA1, RGS1, CD2, LAP3, SOCS2, LY6E, HLA-DRB1, TUBA1B, TNFSF10, BATF, LTB, SAMD9L, BHLHE40, DUSP2, S100A4, RGS16, TAPBP, HLA-DRA, EPSTI1, APOBEC3G, GPR171, IFI6, GBP4, GBP2, LMNA, LGALS1, MYL6, PSMB9, CFL1, HSP90AB1, LGALS3, PSME1, CD63, ARPC1B, CXCR6, PGAM1, STAT1, OAS1, HSPA8, MT2A, ACTB

Column: 12864_2021_7435_MOESM4_ESM.xlsx-TC13_and_TC5_TC0-Blinatumomab-activated_T_cells_vs_untreated_naive_cells
Genes (199): LTA, LAG3, TUFM, ARPC1B, NOP16, CCT5, TNFRSF4, TOMM40, NR4A2, RELB, VDAC1, PHLDA1, CD69, HLA-DRA, CLIC1, DDX21, CALR, MRPL4, ATP1B3, UQCRQ, TUBB4B, PSME2, LGALS1, HLA-DRB1, ENO1, MTHFD2, CIAO2B, CD82, MYL6, PRNP, DUSP4, RGS1, RBM8A, MT2A, S100A4, TUBA1B, SEC61B, BHLHE40, TPM4, ZBED2, IFIT3, PGK1, EIF3I, PSMD8, STIP1, PTPN7, PSMA3, NHP2, NFKBID, PIM3, NOP10, GBP4, LY6E, EBNA1BP2, TUBA1C, HSPD1, NR4A1, LDHA, CD63, GBP5, SNRPG, IL2RB, TNF, PFN1, EIF5B, IL2RA, ICOS, SEC61G, CHCHD2, BBLN, PARK7, FOS, GPR171, SRGN, POLR2L, CYCS, DUSP2, CXCR3, DCTPP1, PSMB3, BCL2A1, STAT1, PRELID1, DDIT4, PRMT1, TNFRSF1B, LMNA, NDFIP2, ETF1, FASLG, TIGIT, SRM, CXCL10, PHPT1, NME1, IRF8, TAP1, ATP5MC3, CREM, LYST, IFI6, SLIRP, TPI1, ALOX5AP, ISG15, PTPN6, GBP1, SLC7A5, PSMA7, EGR1, CD2, FCER1G, TNFSF14, TNIP3, SRSF3, POMP, M6PR, COTL1, NUCLEOLIN, SLA, ACTB, GADD45B, WARS1, SOCS1, HSPA8, SNRPD1, NAMPT, TPM3, BIRC3, TNFRSF9, DNAJA1, SAT1, TXNDC17, ANXA2, TRAF1, PSMB9, LCP1, FKBP1A, PGAM1, PSMA5, HSPA5, HSPA9, HLA-DPA1, SNRPB, DYNLL1, NAB2, IRF1, CD74, ISG20, HSPE1, KPNA2, MAP2K3, APOBEC3G, REL, NFATC1, GAPDH, CCL8, TXN, BATF, BZW1, SFPQ, PSME1, CD40LG, TNFRSF18, ILF2, MX1, UBB, LYZ, PSMD13, EIF5A, DDX39A, HSP90AB1, PSMA2, RNF19A, SLC25A5, SH2D2A, NINJ1, TCP1, PHB1, ACTG1, TGFB1, MRPL12, TYMP, NFKBIA, FABP5, RGS16, PSMA4, EGR2, ATOX1, HSP90AA1, CCT6A, RANBP1, PKM, GZMB, SRSF7, RAN, CCND2, NOLC1, LAP3

Column: 12864_2021_7435_MOESM4_ESM.xlsx-Tregs-Blinatumomab-activated_Tregs_vs_Resting_Tregs
Genes (335): RRP7A, SRSF2, PSMD14, PES1, VCP, DDIT4, TOMM40, CSRNP1, GNL3, TARS1, PIM3, TUFM, ACTG1, TUBA1C, SERBP1, GTF3C6, UCHL3, IL21R, MRPL13, LTA, XRCC5, NOLC1, PSMD7, PSMA3, SLC25A33, IRF1, ZBTB32, PFKP, GRSF1, EIF2S1, LYAR, PA2G4, HLA-DQA1, SERPINB9, SNRPD1, CD40LG, PSMB3, SAT1, PPAN, SLC3A2, TRAF1, TPM4, PRDX4, PRDX1, NFKB2, TNFRSF9, BRIX1, IER3, AHSA1, PGAM1, TXN, CD69, SYNCRIP, IFRD2, SRPRB, RIOK1, TNF, RBM8A, GNL2, CCT4, IL23A, PTP4A3, LRRC32, NR4A1, NOP56, EIF4A1, ATP5F1B, TUBA1B, BOP1, CRADD, FRMD4B, MRPS17, GNA15, SNRPF, NPM1, ILF2, HSPA9, ZNRD2, KPNA2, DNAJA1, TYMP, BZW1, MAP2K3, WDR12, PRELID1, SURF4, HSP90AB1, NR4A3, CHORDC1, NOP16, MTHFD2, PGK1, EIF4E, TPI1, TNFRSF1B, RELB, RPIA, DCTPP1, PUM3, DKC1, AMD1, GNPDA1, CYCS, TNFSF10, ENO1, ACTB, CREM, NIFK, CCT2, PSMA1, AIMP1, YWHAQ, NDUFAF8, MRTO4, WDR43, FARSB, POLR1C, SUB1, NAA20, GBP1, NUDC, TNFRSF8, GTPBP4, ACOT9, PSMA4, HSPA5, BANF1, HNRNPC, PSME2, LAG3, PKM, WARS1, DUSP4, EBNA1BP2, PSMA5, ATIC, ARF6, C1QBP, CCT3, STIP1, CCDC85B, MRPL14, CTLA4, TPMT, SLIRP, PRMT1, CISD3, UTP4, CD2, CST7, MRPS12, SSBP1, RBM17, CSF1, CCT5, SLAMF1, PMAIP1, PNO1, SRSF7, CLEC2D, RUNX3, SNRPA1, EPSTI1, TNFAIP3, CD7, STAT1, GAR1, PSMC2, PHB1, SFPQ, HM13, FARSA, ZNF593, IL27RA, RPF2, UQCC2, TNFRSF4, MANF, DDX21, RHOG, NDUFAB1, EIF4A3, CXCR6, EEF1E1, EGR2, EGR1, HNRNPF, EIF4G2, VSIR, CKS2, TNIP2, EIF5B, NAMPT, NHP2, PDIA6, LMNA, ETV7, IMP4, STRAP, DCUN1D5, CCND2, BIRC3, ACTG2, PPA1, HSP90AA1, PAICS, JUNB, TRAF4, RBM3, IL2RB, NINJ1, PTPN1, SEC11C, RRP1, TAP1, EIF2S2, MRPL15, DUSP2, TIMM13, PSMA2, HSP90B1, EIF5AL1, SRSF3, RRP15, LDHA, HSPD1, YARS1, EED, TFRC, MYDGF, SDF2L1, HSPA8, NME1, RRP9, SNRPG, ICOS, ID2, GBP2, TRAP1, CTPS1, TOMM22, CCT6A, CRELD2, TXNDC17, BCL2A1, CTSC, NEDD9, FKBP1A, BATF, BZW2, GADD45B, TSR1, SLC38A5, GBP4, EIF3J, H3-3B, GAPDH, TNFRSF18, CD83, ETF1, SRM, SNRPB, NFKB1, NAA15, PAK1IP1, DNAJB11, WDR46, PSMA7, NOP10, HNRNPDL, SH2D2A, VDAC1, CCT7, FKBP4, POMP, NFKBIA, NUCLEOLIN, BCL2L1, DDX39A, MFSD2A, SLC1A5, EIF6, HSPE1, EIF5A, HAPLN3, NOP58, ZPR1, TCP1, FABP5, ABCE1, MYC, CXCR3, EPOP, PFDN2, YBX1, SLC43A3, MRPL3, ISG15, RAN, SOCS1, IL2RA, HMGCS1, SNU13, CCL20, PRNP, TUBB4B, ATP1B3, IL1R2, GPR183, COX20, CFLAR, SLC7A5, MRPL12, DESI1, UTP11, MRPL4, GPATCH4, INSIG1, NOP14, MRPL20, CMSS1, CIAO2B, NDFIP2, RANBP1, REL, CD82, KDM6B, BTG2, ATAD3B, SEC61B, CXCL10, TOP1, ODC1, FKBP2, PARK7

Column: 12864_2021_7435_MOESM4_ESM.xlsx-Common_DEGs-Common_differential_expressed_genes_induced_by_blinatumomab
Genes (34): PSME2, BATF, TNFRSF4, SOCS1, CD69, TUBA1B, IL2RA, ENO1, HSPA5, DDIT4, LAG3, HSPA8, PKM, EIF5A, RBM8A, BZW1, STAT1, PGAM1, WARS1, CXCL10, NDFIP2, ACTB, NFKBIA, TYMP, TNFRSF18, GBP1, LMNA, HSP90AB1, GAPDH, CYCS, SH2D2A, NME1, LTA, ACTG1

Column: 12864_2021_7435_MOESM5_ESM.xlsx-Sheet1-Table_S4_Signature_marker_genes_in_each_T_cluster_in_patient_samples
Caption: and nine T cell-clusters were identified with their signature genes (Fig. 4a, Additional file **5**)  Additional file 5: Table S4. Signature genes in each T cell subcluster in patient derived model
Genes (1536): MAL, BSG, PSMA2, SELENOK, SERTAD1, SLC3A2, HNRNPD, GPX4, TCF7, ASF1A, CAMK4, PCGF5, NTMT1, TNFRSF9, CD3E, USP12, C12orf75, MTFP1, GSTO1, PSMD8, AKIRIN1, BTG1, CD82, HSPE1, LEF1, TFAM, EEF1D, FARSA, PIM1, LSM6, MRPL40, TAOK3, ZBTB1, ARF5, TMEM147, MRPS18C, TMEM9B, EIF5A, PEBP1, AKNA, PSPC1, PMAIP1, CTSB, EIF3L, EXOSC8, CD3D, BICDL1, YME1L1, LMAN2, MICOS13, MRPS12, CCL5, SLBP, RNF114, HSD17B11, GNL2, STMN1, CHMP4A, SRGN, CRLF3, ALDOA, YBX1, RGS10, SRPK1, GYPC, PNPLA2, TIMM23, ASB3, NUCKS1, CNIH1, RASAL3, VMA22, COA4, IMMP2L, NELL2, JUNB, PSMA4, FYN, PLEC, ICOS, HLA-DPB1, AAK1, TNFRSF14, H1-10, ACAP1, SF3A2, POLR1H, NDUFB1, SS18, TNFRSF1B, TAF1D, PRPF38B, ZAP70, ASNS, NR4A2, MYL12A, SYNCRIP, HLA-DPA1, VCPKMT, ZPR1, ATP6V0E1, YAF2, POLR2K, EIF4EBP1, RILPL2, BTF3L4, VAMP8, FKBP2, RBL2, SEC61B, SUN2, DCXR, DSTN, PPP1CA, NUCB2, CLNS1A, PHF11, HCST, CREBZF, PSMB9, TRAF2, PIGX, SCP2, MAGOHB, NDUFAB1, ATP5PO, COX17, IMPDH2, FAM110A, GADD45B, CHURC1, TCAF2, TRAT1, THEMIS, M6PR, NIP7, MRFAP1, TALDO1, SERINC1, CSTB, TMEM179B, RCSD1, PIK3IP1, DCAF13, NPM3, SRSF9, BCCIP, CD5, IL2RB, DPM2, NANS, MRPL17, IRF1, TXNDC17, BST2, CERS4, POMZP3, H2AZ1, RSRP1, CCDC85B, CTSA, MAGOH, TANK, NUP62, ETS1, TAP1, NXPH4, KDM2A, SH2D1A, TTC9C, FAM204A, RELA, BAZ1A, NHERF1, CORO1A, XRN1, AASDHPPT, GAPDH, ITGB1, FBRS, RAB9A, ARHGDIA, TRAF3IP3, MRRF, SET, SELL, LDLRAP1, OTUD4, CD52, GZMA, NME2, MAD1L1, UBE2A, NSRP1, CARD16, ADTRP, HNRNPUL1, VAPA, NFKBID, EIF3B, ELOC, DGKZ, TMEM208, MZT2A, NPC2, PASK, PHF5A, SEC23B, CLDND1, ITGA4, SNRPD3, RHOF, OSTC, HLA-DRB1, ISY1, TIMM10, YWHAQ, CCR7, LAGE3, YPEL3, KLF10, ARL4C, CD2, NSMCE3, SELENOW, PHF20L1, CCDC86, WDR36, PHPT1, SNRPF, HOPX, TSR1, TNIP1, CD81, ERH, SH3BGRL3, ZNF410, H3-3A, RRP9, TMA7, NAA50, PIK3R1, PMM2, GUK1, DDX50, DDB2, CITED2, CYFIP2, P2RY8, NXT1, TCP1, CCNC, ITM2A, PSMF1, TGFB1, ADGRE5, BRIX1, COPS2, UBB, TNFRSF25, S1PR4, BCL3, MAPRE2, CCT5, C1orf52, COX7A2, GLRX3, NCBP3, APBB1, HMGN3, IARS1, ZFP36L2, TMEM219, SMS, TRIM22, TERF2IP, ZNF326, STK17A, PRDX3, ZNHIT3, LIMD2, OSTF1, PRRC2B, PRMT1, NDUFAF4, PAK1IP1, POLR3GL, CSNK1A1, TXNL4A, GOLGA7, GIMAP4, SF3B6, SIGIRR, GRPEL1, SMG9, NME1, SMNDC1, GNLY, RNPS1, TIMM13, FGD3, FNTA, BCL2A1, PPP3CC, DDIT4, ATP2B4, RNF19A, MRPS15, FBXO7, EMB, HERPUD2, UBA3, IFITM3, EIF4G1, CCND3, CHD1, NDFIP2, GNG2, RNASEK, MPHOSPH8, SEC11C, IQGAP1, NBPF14, NAPA, PRRC2C, RCOR3, YARS1, NR3C1, TAX1BP1, NOC2L, RAC2, CCDC124, TMEM126A, TRIR, PAICS, SND1, LAMTOR4, CCT3, MLLT3, ZNF428, COX20, RASSF1, NUS1, PYCR1, AQP3, TSTD1, MRPL47, HSPB1, SPSB3, ALG13, ERCC1, ZBED5, HNRNPAB, IL21R, ARAP2, RHOA, RAC1, DHRS3, MRPL23, PTGER4, LUC7L, EZH2, PCBP1, COX6C, ADD3, DDOST, CCL4L2, LOC102724594, TC2N, IRF7, GNPDA1, VASP, NAMPT, PEF1, PSMA3, PSAT1, OSBPL8, BTG2, EIF3I, HYPK, RSL24D1, NCBP2, PSMD14, C11orf58, COX4I1, NFATC2, OST4, REX1BD, CMTM3, SFPQ, TSLIG1, ATOX1, NOL11, HLA-B, GLRX, RTRAF, ABTB1, MRPL41, NIFK, TOP1, RRP7A, DLD, SELENOF, SRFBP1, CISH, EFHD2, ZNF207, ARHGAP45, RAB8B, USP14, SNU13, TMEM123, NICOL1, ITGAE, ELF1, EIF2A, PRNP, LAMP1, HMGB2, TAGLN2, AIMP1, PRMT2, CD59, TMEM14C, CD3G, LBH, ATP5PF, FLNA, EIF3E, CD8B2, YBX3, HSPBP1, ATP5MK, HLA-E, TIFA, DYNLT3, SASH3, NUP54, TNFSF14, PELI1, ACADVL, PET100, PRDX1, CAPN2, FTL, FUOM, RABAC1, NR4A3, MRPL39, ERP29, DNAJC2, ILF2, BZW1, LAMTOR3, ZEB2, KLF2, ACTB, FLT3LG, CCL4, GZMM, SLFN5, FUNDC2, XPOT, CRTAM, RARA, INPP5F, RFX5, GORAB, SH2D2A, STUB1, TUBA1B, GGA2, MYL6, NUCLEOLIN, NDUFB8, ATP5PD, AKAP13, UQCRB, SPEN, SOCS1, MRPL20, SYNGR2, CDC42EP3, EVI2A, FAM241A, SLIRP, GRWD1, HM13, IKZF1, GPR137, PIM3, OGFR, TGIF1, ENO1, ANP32B, ATF4, DCTN2, AKIRIN2, DNPH1, NACA, PCNP, MTHFD2, PDCD4, MIX23, PAXX, DOCK8, EPS15, RUNX2, TMEM160, RHBDD2, ITGAL, SLC38A1, DPY30, CASP1, PPP1R18, TOE1, TSPO, NECAP2, GLIPR2, GSTK1, MGAT1, MYC, TOMM7, AP2S1, RELB, NFKBIA, MLF2, WIPF1, PTPRCAP, RRS1, LRRFIP2, MSL3, ZFP36L1, EBNA1BP2, RANBP1, CAST, SAMD3, ARPC1B, DIMT1, HSPD1, EDF1, LSP1, LYST, EML4, PSMD6, LSM5, ALG3, SATB1, ILKAP, CCDC32, ATP5MF, SP100, CCSER2, PRDX4, VAMP2, BTF3, ZNF683, FBLN7, RHOH, ATP5ME, EEIG1, GOPC, UBE2N, BZW2, EZR, CSK, LIME1, RHEB, LGALS1, PPIB, PTPN6, IL23A, RAB27A, FIS1, CEP95, PA2G4, COXFA4, MYH9, TRABD, INTS6, CD47, CST7, BEX4, EMC2, STK38, TIA1, GBP4, COMMD6, GLUD1, SMCHD1, RGS16, ANAPC16, HMGB1, EGR1, JUND, LRRN3, CHMP7, GMFG, ZBTB38, CHCHD3, CCND2, IL32, UQCRQ, CHIC2, CBX3, RIOK1, CASP4, PSMA1, COX6A1, LCK, GZMK, MBP, CCNL1, CD8B, UFC1, RAB11A, PYHIN1, TRIAP1, HSPA5, TMEM243, UBA5, ZNF706, CHTOP, MZT2B, PSAP, NOL7, HSPA9, MRPS6, HMCES, PRR7, LDLRAD4, DYNLL1, SNRPD2, METTL26, APEX1, TNFRSF18, MRPS17, DCTPP1, NKAP, PTMA, SAMSN1, CTBS, ANXA2, MYDGF, CFAP36, PHLDA1, TMBIM4, HLA-F, SNRPA1, UBE2B, SNX9, ICAM3, NDUFS6, RAB22A, RASSF5, IFT57, BCAS2, OPTN, EIF5, MYL12B, TIMM17A, FAS, APBA3, IGFLR1, SLC25A5, CRIP1, CCDC12, PIM2, ISCU, YIPF4, FCMR, DHRS7, RSRC2, EPRS1, ZNF267, GPBP1, PARP8, SSR2, TRPM7, NAF1, RAP1B, DENND2D, SUCLG1, HSP90B1, RBM8A, LNPEP, NUDT4, MAP2K3, HLA-A, GABARAPL1, KDM2B, NFATC1, ALG8, TIMM50, IL16, MRPL13, PPIF, CLEC2B, LRRC59, FAM162A, VDAC2, TPGS1, SLC25A3, EEF1G, CFL1, GNG5, CWC15, POLR2H, CDKN2AIP, ARL6IP4, NAA20, SAT1, CYBA, SYS1, SLC25A38, GTPBP4, ATRX, GZMH, ISG20, FAM50A, CRYZ, FKBP1A, GTF3A, SNRPE, VSIR, IPCEF1, COPS3, KLRD1, CUTA, DGKA, H2AZ2, TUBB, ACTG1, KLF6, DAD1, HERPUD1, MTERF4, BUD31, ARID5A, GBP5, TUBB4B, RABGGTB, BBLN, GABPB1, HACL1, CYCS, PSMB1, NDE1, EGLN2, SIAH2, STT3B, TOMM5, PPP1R14B, PNO1, TAF9, R3HDM4, CDC42, UBE2L6, FLOT2, DR1, OASL, HNRNPA2B1, STRADA, DDHD1, VAPB, TSG101, PTP4A2, UBL3, IRF4, MRPL4, CXCR3, NAA38, NEDD8, CIRBP, CD84, RUVBL2, NOB1, ARPC5, SRM, PTPRE, LCP2, SRSF3, EEF1E1, LYAR, S100A4, ANAPC11, HCFC1R1, ARHGEF1, METTL21A, TESPA1, ICAM2, NDUFC2, PPIA, CARD19, BAX, ISG15, EWSR1, ABLIM1, SSU72, PAIP2, TRMT1, F2R, YY1AP1, CMC1, GNL3, PTPRC, SF1, SPRY1, SRSF11, ZNF24, WDR43, PHB2, ERGIC2, PPP1R2, EPB41, SAFB2, SMIM12, PLGRKT, TMSB4X, RBCK1, KDM6B, GADD45G, ACTN1, RAB5C, PFDN5, DDX39A, ITM2C, APRT, GTPBP8, MPLKIP, LCP1, HLA-DMA, SUMO3, LAP3, CNPPD1, APOBEC3H, SYNE1, BTN3A2, PKM, AHNAK, VCP, NDFIP1, MRFAP1L1, LSM7, PSMB2, DCUN1D5, TIMM8B, THEM4, EIF4E, GBP2, SSBP1, MMADHC, GZMB, COX5A, ROMO1, CSRNP1, GTF2I, CD27, SLA, FCRL6, BCL10, ATG3, FARSB, UQCRH, UPP1, PES1, APOBEC3C, NGRN, PRDX5, H3-3B, H4C3, TRAF3, ATP5F1D, FBLN5, SH3BGRL, MED31, DGCR6L, BRD2, NOSIP, BRK1, HNRNPA3, PLEKHF1, IL2RG, DNAJB2, SRPRB, PPIL4, BCL2, RASGRP2, BNIP2, FGFBP2, PRR14, LAMTOR1, RNASET2, JAGN1, S100A11, FKBP4, UBE2F, TPT1, IFRD2, CD8A, PFDN6, DDX21, EIF4A1, RNF166, NFYB, EEF2, IST1, RRP15, SHISA5, KPNA2, ARHGAP15, SDCBP, BATF, ARRB2, CDK4, MNAT1, COPS5, KPNA1, CLIC1, NDUFV2, GHITM, NRBF2, PLAAT4, TMEM59, CTSW, MED15, ATP5F1E, SYNE2, CD46, DDX47, ATP5MC3, STAT3, ALKBH7, BNIP3L, EOMES, DNTTIP2, RACK1, NOP56, EGR2, ARPC5L, SDF2L1, MRPL49, LDHB, IER5, GPR137B, FAU, ZFP36, ADSL, CCDC28B, ABRACL, SRSF7, CLTB, MRTO4, NDUFA6, CD37, IRF2, HNRNPL, GPSM3, TIMM17B, PSMB8, PDHA1, CCT8, SFXN1, APOBEC3G, PSME2, ARL6IP5, NDUFB10, ORAI1, RESF1, MAGED2, RORA, SNF8, PPP2R5C, MAP1LC3B, BANF1, CCDC66, EIF1, HMGA1, RALA, RCAN3, CFDP1, TMSB10, TARS1, RUNX3, COTL1, PPP1R15A, TUBA1C, SLC10A3, UBXN1, STIP1, PPP1R11, IDS, GART, SMIM29, P4HB, ANXA6, ATP6AP2, RGCC, IL2RA, TMX4, RNF213, TUBA4A, CTSL, TSPAN14, MFNG, LRRFIP1, AEN, HDAC7, C12orf57, TIGIT, SAR1A, SERF2, ETF1, POMP, ATP6V0C, RTN4, FNBP1, OAZ1, PFDN2, SLC25A6, DHPS, ATP5MG, TMEM222, DEGS1, SNRPB, RCN2, NAA10, NUDT16L1, CREM, TRAF1, HIKESHI, ANXA1, MARCKSL1, METTL23, PIBF1, NCOR1, TPM4, NOP10, CCDC59, MTRFR, PSMB7, CXCR4, LITAF, ASXL1, HINT2, ANXA11, CD6, IL10RA, PPP4R3B, TMEM50A, SERPINE2, AAGAB, LTV1, NT5E, NT5C, IFT25, GLIPR1, PBXIP1, SRA1, YIPF5, TMEM14B, TUBA1A, HNRNPC, SRP19, NBPF26, MGST3, NDUFA12, TRAP1, MAPK1, SLC66A3, EID1, ARRDC2, GPRIN3, IL27RA, HNRNPLL, ZNF140, TAGAP, TRADD, HSPA8, ATP6V1G1, PSMD7, MCEE, NOC3L, TINF2, PHF6, RAP1A, CD44, HNRNPDL, HSP90AA1, PSMC6, EVL, WARS1, ATP1B3, NDUFB5, TMEM43, DDX24, CYTIP, UBASH3A, GYG1, UBXN11, PHF1, ECHS1, S1PR1, TNFAIP8, S100A10, NFKBIB, IER2, CYC1, PRPF39, YTHDC1, ATP5MC2, GOT1, BACH2, NOP58, LSM10, ZBTB20, STRAP, H2BC12, REL, SNW1, EEF1A1, UBC, CD28, FAM177A1, TLE5, TXNRD1, TPI1, GPR174, GIMAP7, NBEAL1, HNRNPH3, DAZAP1, TOMM40, MIF, SNRPN, PUM3, ARPC2, KLRG1, TRAF4, TBCD, PYROXD1, JUN, MCM7, KLRC4, SPPL2A, REEP5, UFM1, SARAF, RIPOR2, GOLT1B, CALM1, B3GNT2, BIRC3, NKG7, NAP1L4, STAT4, CIRSR, NCK1, AFTPH, STMP1, YWHAE, OSER1, TRAPPC3, TSC22D3, EIF2S1, TGIF2, LY6E, TMEM204, TOMM34, DUSP2, SEC11A, COPZ1, GTF2H1, SOD2, CCT4, B2M, CIB1, WHAMM, CD96, WASHC1, SELENOH, EIF1AY, ABHD14B, PPA1, FXYD5, SHFL, TTC32, ITM2B, ACTN4, PTK2B, ABCE1, RBM39, BTG3, PLAAT3, FYB1, SERPINB1, NDUFA11, OCIAD2, SHMT2, IL7R, TNFAIP3, SLC75A1, CCT6A, ARID5B, SNRPG, NDUFB2, RNF149, MCUB, PLEK, C1orf21, EVI2B, RBM3, MACROH2A1, TRAPPC1, SH3GLB1, LAT, UBE2D3, MRPS35, CDK17, RBPJ, SPOCK2, MGAT4A, IFITM1, TAPBP, CNN2, ILK, ABCC1, ARMH1, RAB11B, TGFBR2, KRTCAP2, ZYX, PPDPF, OAT, EEF1B2, ZBED2, HBP1, RCC1, SH3KBP1, VIM, IMP4, HIGD2A, DGUOK, CASP8, PSMB6, CD69, PSMB10, COX7B, CYLD, H2AC6, PDIA3, YTHDC2, PARK7, GPATCH4, ADIPOR1, SBDS, PIH1D1, ADAR, ATP5MC1, CBLB, DUSP4, MRPS7, EMP3, GOSR1, CNBP, IFRD1, WASHC3, GGNBP2, CLK1, DDX17, LTA, CAP1, YWHAH, DNAJA1, ZNG1B, ARID4B, TAF10, PKIA, SLC7A5, IK, CFLAR, RSL1D1, CEBPZ, IFNGR2, XCL2, ARL2BP, TTC3, SCAMP2, MIA2, LMBR1L, SELPLG, CENATAC, ATM, TBC1D10C, TMEM205, PGK1, HIF1A, LARS1, CALM2, CD99, ZC3H7A, ZNF600, DNAJB6, TRAPPC2B, EIF2S2, SNRNP40, SLC1A5, SEC61G, PRDX2, MYO1F, CWC25, FDX1, C1QBP, CEP57, CCDC107, HNRNPA1, NUDC, TIPRL, SSR3, PSTPIP1, PTPN22, MSN, BLOC1S1, CNOT9, SEC62, SQSTM1, CWF19L1, ZNHIT1, NFKB2, SHKBP1, ZNF593, GCC2, LAPTM5, PLP2, HBS1L, TOMM22, WAS, HNRNPM, CCNDBP1, ID3, BHLHE40, CDK7, PER1, TMX2, TNIP2, BRI3, RAN, TXN, EIF6, TSC22D4, WBP2, BUD23, GLS, NCF1, SNRPD1, CD83, ACTR3, MT1X, ERGIC3, PABPC1, STAT1, SCML4, SSB, SIRAL2, CHLSN, PRKRA, N4BP2, MT2A, MRPL32, PLPP5, RNF115, BBC3, YPEL5, TUFM, SEM1, MRPL52, DRAP1, DCK, ARF4, FABP5, UCP2, ANXA5, CKLF, MORF4L1, LMNA, POLR1C, TECR, HIVEP1, MITD1, RIC8A, BACC1, NPTN, PLEKHJ1, CHST12, YIF1A, PNKD, HLA-G, RAB6A, P4HA1, CD55, CD58, LDHA, TTC39C, APMAP, CACYBP, NR4A1, CHMP4B, CLK4, FTH1, PSME1, CD247, ARHGDIB, UQCC2, CKS2, DBI, BIN1, ALOX5AP, CCT7, AK6, OGT, TMEM258, MTHFD1L, AGO2, NMRK1, MDH1, SERBP1, EMG1, NOLC1, C9orf78, HLA-C, ZNF821, CORO1B, EIF1B, MAT2A, PDIA6, WDR74, RRP1, JAML, TMEM120A, JAK3, SLC30A7, MRPL3, NOP16, GRAP2, PSMB3, NHP2, TFG, TSPYL2, ARHGAP9, KRCC1, UBE2E3, OXNAD1, CD63, TRAM1, NDUFA1, NFKB1, PGAM1, CALR, ODC1, FBL, LRP10, SAR1B, CD7, CD48, SCML1, NGDN, NDUFA3, EIF3A, GBP1, UBE2S, SCAMP3, NR1D2, PDE3B, SOD1, TMEM256, NUTF2, GSPT1, XCL1, CD74, LEPROTL1, EIF1AX, COPS6, NPM1, PHB1, PCED1B, LTBP4, NINJ1, FKBP8, SMAP2, VTI1B, SF3B5, XBP1, TNIK, GIMAP5, CHCHD2, PRELID1, CLEC2D, S100A6, SRSF10, SPN, DCTN3, MTMR14, ZC3H6, CCT2, TBCB, FAM107B, RANGAP1, SORL1, SUPT20H, GADD45A, RHOB, GPR65, IFITM2, CENPC, FERMT3, COMMD1, APBB1IP, PRKCH, WASHC4, PSMA6, VDAC1, CYTH1, LTB, RBMX, DYNLRB1, CTSC, WNT10A, PCBP2, BMI1, PNRC1, HSP90AB1, GIMAP1, CDC25B, DNAJB11, RNF10, SUB1
